Paper: PMC8631276 (part 2 of 2)
Source: Rummagene, which extracts columns of genes from supplementary tables. Genes are given as human symbols even where the study used another organism, and not in the table's order.

Column: DataSheet_2.xlsx-Table_S2_1_4-Unnamed_2
Caption: tumor and adjacent non-tumor tissue samples ( Figure 1A , Supplementary Figure S2A and **Supplementary Table S1**)  Click here for additional data file
Genes (278): TMEM38A GRINA CAD PKMYT1 SLC12A8 CAPN11 KMO FOXO1 CCT6A PRXL2B BUB1B FCRL6 ALDH6A1 AZIN1 CHML C1orf56 SLC12A9 C1QL1 TNXB MNS1 SUCNR1 NTHL1 WDR76 CERS2 REPIN1 IL22RA1 C6orf141 GM2A DSCC1 P3H2 OPN3 MSH6 CANT1 RAD54B CST7 TIGD6 SLCO3A1 GJC1 CNOT3 CHTF18 PLCB1 ANXA2 RPRD2 GREB1 CAPN2 CDHR2 TIMD4 MYOM3 COG2 ALG8 TMEM132A MANBAL POC1A IGSF8 SLC9D1 BMPER TACC3 HSP90AA1 AKR1C3 FOXRED2 B3GAT1 GPR171 YIF1B SLC45A4 SORBS1 RNF220 DRC11 B3GAT3 CASQ2 IRF8 AGPAT1 PLXNA2 TIGIT VANGL1 CETP CEP85 FIBP BAZ2A ZNF623 LCLAT1 PLEKHF2 RNF44 RTL10 VPS37C C17orf58 SETDB1 NOS1AP NDOR1 FSBP SECTM1 PTGDR GNAT1 LRP10 GGPS1 ITGB8 SDC2 PRUNE1 ZNF516 MAPT MRGBP ITK CLRN3 KCNA3 BLTP2 MAF1 BDH2 ZSCAN21 APOL4 NHERF2 SLC22A23 SUCO CBX1 USP1 ST6GALNAC2 GPRIN1 ACAA1 MXRA5 PIGT TBC1D16 CPSF3 TINAGL1 SQSTM1 MBOAT7 C1QTNF3 PTPRG LIG1 MPV17 NOA1 PTPRN2 SCAMP3 UCK2 EDEM3 COL4A1 GIMAP5 PTGER2 STX10 COL15A1 PTGES3 SPINK1 CFL1 ZNF260 NDRG1 HARBI1 PRMT5 ADAMTS13 GIMAP4 PDIA3 ASS1 PEA15 IQCE HGH1 ADI1 HCN3 TMCO1 C12orf75 KPNA2 KCNJ10 CEP131 GULP1 DPP3 PIGC RHBDF2 POLR2B DKK3 ECM1 BBX ATP1A1 EXOSC4 CABLES2 MTX1 C14orf93 PPP1R11 KDM8 FDPS RUSC1 GSDMD PSPH ZNF526 SLC16A3 THBD NXN HAGHL CCDC97 GADD45G ZBTB18 CYB5D2 APPL2 SSR1 EPHA1 PAK4 PUSL1 COL4A2 MUC13 PRAM1 STK24 TNFRSF9 DUSP1 DUSP23 RCC1 TUBG1 PES1 ADPRHL1 CAMK4 LDB2 ZBED8 CENPQ XCL2 PHLDB1 CAPN8 ABLIM2 RAB11FIP4 CACYBP DCTN1 AZGP1 CYB561D2 ENTREP3 ARID4B ASH1L HMGXB3 C1orf105 SPATC1 SLC35E4 PGS1 GOLPH3L BCAT1 SHARPIN DRC10 REXO4 AGFG1 C1orf198 CSNK1D KBTBD11 STK39 ENKUR EIF2S2 C1QTNF1 TMEM9 BCOR CHTOP EFCC1 KPNB1 SUN1 TAGLN2 TCFL5 ACSL1 TIGD5 ITGB5 MYBL2 CDH24 NGRN PLOD1 SLC12A7 TRAF7 EDIL3 PRIM1 NTF3 ZNF775 TNRC18 CCSAP SPTBN2 MAN1C1 IHH GNB1L SMIM24 SLC26A2 PSEN2 ITGB1BP1 MASTL ITGA6 MANF ATP8B1 SPATA24 MED22 HDAC11 MRPS18A KIF2C SEMA3F PLBD2

Column: DataSheet_2.xlsx-Table_S2_1_5-Unnamed_5
Caption: tumor and adjacent non-tumor tissue samples ( Figure 1A , Supplementary Figure S2A and **Supplementary Table S1**)  Click here for additional data file
Genes (455): TMEM184B DCK MED12 CFL1 C11orf21 FIBP ZNF219 CYP4V2 KIAA0232 SLC26A11 RNF152 SAE1 CAPN11 PGS1 THEM5 HAND2 TRIM62 EIF3B PDCL APC2 ADAMTSL2 ERBB3 CEP97 CD151 KLHL31 AVL9 MCM4 PLOD1 CYB5R1 MIER2 TRIM11 NONO ENO1 UBAP2L CCT4 TUBB2B CYP1A1 PLOD3 LAGE3 PPM1G SEMA3F ANAPC7 SOD1 ZSCAN31 ARHGAP28 DAXX ZNF668 CENPA CPSF1 BPGM SP2 PNPT1 CAMK2N2 CDK4 GTPBP4 GAS1 ZNF623 POLR2J3 TAF9 CYBC1 UBL4A LGI1 KMT5C DCLRE1C AMBP SLC6A8 ZNF525 TCF3 DMRTA1 PPP2R5D SQSTM1 UBE2Q1 MRS2 SCD SORT1 PYGO2 QRICH2 UBE2C CAPN2 EFNA1 ZNF845 COPA ACADSB DHCR7 DNAJC5 PAIP2B FGB ARL2 TUBA1B DNTTIP1 FUOM FTSJ1 CDCA5 SPMIP4 CYB561 TSEN54 MCM5 CYP2A7 NAT1 ZNF107 JMJD6 TTR MAPK11 XYLT2 WDR46 PRR3 LARP1 CHTOP G6PC3 KPNB1 ECHS1 MT1G SDC2 C8orf33 PBXIP1 CELSR2 FBP1 BAIAP2L2 PSPH MROH1 ZNF253 MEX3D MRPL24 GRINA MAGED2 LPGAT1 RAN ELOVL5 MPV17 EFNA4 VWA1 NCAPH2 EML6 NARF BRI3BP NFKBIL1 ENTPD6 ZBTB33 ACSL4 KDM5B TP53BP1 PPM1F FLAD1 DGCR2 CDKN2C MELTF NCSTN CYP2E1 FEN1 MAF1 E2F1 HNRNPR COLEC11 GOSR2 MAP2K3 CDC7 AKR1C3 NDST3 PODXL GCN1 BAG6 TAT BAX GORASP2 FGA TTC22 ZNF746 NUP93 CBX4 HMGXB4 BCORL1 NAXE NDOR1 ZNF16 SPP2 B4GALT6 C5orf46 AFM ASCL2 FTH1 KPNA7 PRCC DRC8 FCGR3B TMED9 LAPTM4B RIT1 APOA5 OSBPL3 MT1M A2M TMEM79 ATXN7L3 IQANK1 HSP90AB1 BRPF3 ZNF761 DNAJC10 YWHAZ HGFAC MCRIP1 FZD6 LYZL1 METTL27 SPINK5 ORMDL2 HGH1 SMG5 NOTCH3 PFDN6 ZSCAN12 SLC50A1 STMN1 RPL8 CBX5 CCDC88A CNDP1 FADS3 KLHL21 ZNF707 ZNF736 LMAN2 RAD21 FTSJ3 PAK4 HILPDA SF3B4 SULT2A1 SAP130 TOMM20 PRKDC CUL4B UNK SLC16A3 TUBB2A TOR3A PUSL1 DYNC1H1 DPP3 CYP2B6 VPS52 XPO1 PORCN CETN2 UBA2 PLPP1 MAPK12 AGRN PTDSS1 TMEM106C ZNF865 C3orf18 SIPA1L2 ATP1A1 ADM2 MPPED1 BGN GDF7 LARP4B DCAF7 FOLH1 MT1X EIF4A3 PYCR2 RECQL5 TUFT1 NDRG1 FOXK1 SPARC AUNIP ARF1 SLC38A2 ARHGEF2 SPNS3 AKR1B15 UBE2S NSUN5 NCAPD2 CTSD CYP27B1 THEM4 FBL UBQLN4 AKR1C2 ANXA2 MMP9 CABLES2 EEF1D ENTREP3 SMAD5 ZNF579 CCNB1 ALDH2 LZTS3 FABP1 FOXRED2 ZNF765 HIP1 HSPB1 TONSL ZFTRAF1 KHDC4 DCN SHARPIN OS9 SPINK1 TAGLN2 ZNF526 ULBP2 PIP4K2C DPPA4 CCDC85C SPATC1 NAT2 ZNF407 DHX37 ABCC5 RIC8A FRMD8 RNF157 CHPF2 PPIP5K1 SSR2 ZNF738 KPTN ABHD4 SYT11 SERPINA3 DUSP9 ARHGAP39 CUTA ZNF726 ZNF92 ZNF142 CCDC42 SDF2L1 HECTD2 SLC35F6 MTX1 GRN AACS HNRNPA1 CDC25B TUBG1 MT2A CSNK2A1 APEX2 ABCF1 NRK MT1F SPNS2 SLC48A1 PDIA4 RPSA2 ZPR1 SLC25A44 SLC9A3 SLC25A32 ADAM15 CHTF18 PPCDC ZNF669 CPXM1 DDX41 IRF2BP2 DPAGT1 CCT6A RAD54L PTPRF TAF1B PLGLB2 DCAF13 CTSA FCGR2B PRR7 IQGAP3 MID1IP1 PPP1R16A TTYH3 GNL2 HIC2 DVL3 TDRKH HGS KLHL12 IQCE SELENON MTERF3 HFE ISG20L2 ZMYM1 KLRG1 DEAF1 FAM149A RDH16 DUSP8 NOMO3 PTGDR2 FGG RBM28 P3H4 ADAR PA2G4 VPS45 ZNF431 EFNA3 CSNK1D CBX8 SUN1 OCLN AGXT NPTN CDK2 SNX27 PLXDC1 ZNF581 CCDC86 DDOST ZNF713 PLPPR2 EXOSC4 PSMB4 KDM4A TMEM68 MT1H CANX TPM3 PPIA MXRA7 EDEM3 CIMAP2 LRRC59 NCLN CYP1A2 CYP2A6 RABIF ZBTB9 ZNF85 SLC35B2 DNAAF5 PCSK9 TIGD5 BAK1 ZNF724 UTP14A SAMD1 HDAC5 PSRC1 XTBD1 CNOT9 RAMP3 DKC1 SMIM29 HAMP ZKSCAN3

Column: DataSheet_2.xlsx-Table_S2_1_6-Unnamed_8
Caption: tumor and adjacent non-tumor tissue samples ( Figure 1A , Supplementary Figure S2A and **Supplementary Table S1**)  Click here for additional data file
Genes (72): FABP1 CYP1A2 MROH1 MTX1 DEAF1 MT1H EXOSC4 HSPB1 SLC38A2 TAT TUBB2B ACSL4 HGS FGA HGH1 ZNF761 SPINK1 ECHS1 SPP2 SF3B4 BGN MAF1 ZFTRAF1 GRINA MT1M SQSTM1 FGB FGG THEM4 NDST3 CYP2A6 HSP90AB1 SIPA1L2 RAMP3 HAND2 CNDP1 ATXN7L3 SMG5 MT2A CTSD PUSL1 AGXT MT1X POLR2J3 DDX41 DCN TONSL TMED9 TMEM79 PPIA ZNF85 ARHGAP28 MT1F VPS45 FCGR2B MT1G XYLT2 ZNF431 TUBB2A SHARPIN FTH1 A2M SERPINA3 SORT1 CD151 PSPH AGRN SLC35B2 TTR CYP2A7 CYP2E1 SCD

Column: DataSheet_3.xlsx-Table_S3_1-Table_S3_1_The_clinical_relevance_of_promoter_and_enhancer-like_DMR-DEGs_at_expression_level
Caption: progression, and 48 of them also were associated with survival ( Figure 4A and **Supplementary Table S3.1**)  Click here for additional data file
Genes (929): ACOT4 ADH1A KDELR1 PGAM1 DDX54 MYO1C AMBRA1 ALDH6A1 SPATA13 C1orf56 TARS2 SNX11 SRP14 IGSF8 MOGAT3 TACSTD2 AGFG1 UNC80 FOXN2 RASSF4 TRIOBP H3C6 MT1F NACA LAMA2 PSENEN GTF2H5 GLUD1 WDR25 RNF32 KCNJ10 KIF16B TIGD6 ATP6V1A B4GALT7 BANP WDR55 WDR20 HSPB1 PLA2G12B B3GAT3 FGB GSK3A CAPN11 ACAA1 CNDP1 MNAT1 FCRL6 KATNIP EDIL3 ZZEF1 ZNF431 MT2A NDUFS2 IHH RSBN1L SP5 LILRA4 RBPJ CYB5D2 PRKCZ SPATC1 DUSP1 TCF21 GULP1 NDUFA7 NOL12 MYO1A PSMG3 ZNF623 ADH4 ZNF280D SLC12A9 SUCNR1 TMX4 ZCCHC8 NDUFS3 TRAF7 TMEM184C NET1 FABP1 SCML1 ANKS3 FGG MLX XKR6 TMEM9 TULP3 DCTN1 UBE2D2 AZGP1 SLC38A10 ZNF85 YTHDF1 CANT1 TUBB2B HYAL2 BCAT1 MMP11 NAA50 DHRS4 B3GALNT2 PES1 CASP8 BBS10 FAM8A1 SH3GL1 ANKRD27 SNX6 MT1H MT1M TNFRSF9 LRRC46 LIG1 PPP5C AGPAT1 MYO5C PUS1 ZNF831 PTPMT1 ESCO1 ZFAND2B ARMC1 TIGIT SHQ1 BDH2 MXD3 TMEM109 BAZ2A MCM4 VHL SNRPD3 GNG11 C1QL1 PSMC3 MYH9 CDC20 REXO4 TMEM79 MRPL20 HEATR6 THUMPD3 ENTREP3 CTU1 TNXB B3GAT1 CHPT1 DCUN1D5 RAB24 MED26 UNC45A GRWD1 CINP HDGF APTX POLR2G ZNF513 STK39 CAD MTHFR SECTM1 KTN1 PLBD2 DEDD2 FAM180A APPL2 DIDO1 MDH2 APOL2 HMGB1 PRELID1 APCDD1 GTF2B NDOR1 GPRIN1 MGAT4B CD151 XYLT2 ZNF526 CLRN3 ADD1 SLC26A1 TAT BUB1B ADCY10 MUS81 SPP2 PABPC1L ACP1 TOLLIP TMEM38A ELFN1 RDH16 RAD54B CHML ARNT IFT80 CYP2B6 FGA SPATA24 GFUS ATP6V0C EIF2B4 LDB2 CCDC124 EHF GOLGA8A ATF1 PLOD1 EXOC3 PAK4 RTN2 USP31 ZCRB1 SPSB1 KBTBD11 FMNL2 GRHL2 NPRL2 MASTL C1orf198 PNMA1 SMARCB1 CFAP184 PEF1 STYXL1 RRP12 TBC1D8B E2F6 ZFP1 C1QTNF3 AGXT TTC9C MANBAL PTGER2 FDXACB1 SDHC PTPRG TINAGL1 UBQLN4 ACTB PSEN2 PUSL1 CXXC5 AURKAIP1 TGM3 SFPQ ADH6 HGS CYP2A6 LMF1 AGT CCDC61 PRKAB2 ITGB5 TMEM33 CHCHD2 VPS28 KLHL5 GMNN CDH24 KCNA3 MKRN3 RASL11B NCBP2 PEX10 NDST3 ATP8B1 GPATCH4 SLC26A2 ZNF737 ANKRD40 TACC3 C19orf12 VPS37C TMCO1 S100A12 ARHGAP28 EXOSC5 DDX46 PCMTD2 RPRD2 ZNF57 LILRB2 PCDH17 GMCL1 ANKRD39 MYOM3 NOB1 DUOX1 MRPS14 GLRX5 CYP2A7 ANKFY1 MBLAC1 SLC12A7 CNPY2 TBC1D14 EDEM3 LGR6 PEX12 PXMP4 DHCR24 BMPER AZIN1 PIGC KRT19 GIMAP5 MAPK14 FIBP IL22RA1 TTC1 RNF5 RAMP3 ZFTRAF1 RSPH3 LILRA2 DMAP1 ZNF205 KPNA2 NHEJ1 TSLIG2 PRDM10 LCLAT1 ZNF281 TIGD5 TBC1D16 NOP14 DKK3 FAM89B CYP2E1 ITGA6 EIF6 CSNK1D STK24 CYTH2 ST6GALNAC2 HDAC11 UFSP1 UCK2 SF3B4 KCTD18 AP2S1 TLE1 RPA2 FOXM1 GPRC5C SMG5 SUN1 CAPN8 TOM1 LRIG1 CCL15 ZNF696 GJC1 MAN1C1 RSPH9 COL4A2 SLC12A8 SSR1 WIPI2 ECM1 ASS1 RAB4A H2AJ SLC25A13 CHTF18 ZNF761 WDR89 COMMD3 OSTM1 ZNF7 PRMT5 PCID2 ZNF260 TM4SF4 MSH6 BRD7 HARBI1 PTPRN2 OGG1 DRC10 TMEM63B NAPG CACNA1H PSMD12 SORBS1 TGFA CD79A TBCA EIF2AK1 PRPSAP1 CA2 RNPEPL1 GNS TSC1 DUSP23 PEX6 SLC16A3 RBM34 FRMD8 SERPINA3 PEA15 DLAT CCDC8 RDX MFF UBE2J2 SEPHS1 RNF44 COMT FDPS UBD ATIC TUBD1 PDPK1 GRB2 BECN1 LCP2 ALG8 TAOK1 AMDHD2 RPUSD1 ACVR1B PRIM1 MRPS18B NSUN4 C1QTNF1 MMS19 TPCN1 SPTBN2 ARCN1 CDKN3 CASQ2 FKBP8 FRRS1 STX10 ZSCAN21 RBM4 GNAT1 CENPQ DLG5 MPV17 DLGAP5 NPTN ULK1 PFDN2 MET TALDO1 TECPR2 HSP90AB1 SSBP4 PRC1 CBLC PPP1R11 SCD SLC22A23 RBM33 TMEM201 GRINA TAMALIN TXNDC15 MTX1 BCOR TUBB2A NDRG1 MUC13 PLXNC1 MARK4 TSPO2 DRC11 USP13 SHARPIN REPIN1 TEF SHANK2 CPZ RASSF1 COL15A1 AKR1C3 FTH1 TMEM150B S100A8 YIF1B CTBP2 IFNGR1 C17orf58 TBX15 TBC1D22A FBXO38 PPP1CB CCDC40 C6orf136 TRAPPC10 CDK14 GLIPR1 CTSD EXOSC4 PSMB7 TMCC3 NR2C1 ARHGAP17 PLEKHA5 MRPS12 SLC37A3 ZNF616 CDC123 PRKCQ STAU1 NTHL1 PLEC FAM111A C2CD4D PRPF19 CUL1 COG2 PLEKHF2 PSMD8 SCAMP3 PPOX PLXNA2 PRCC LILRA5 THOC6 ZNF775 MBOAT7 TSN SOCS5 ISG20L2 CYB561D2 RHBDF2 C12orf75 CABLES2 DNAJA1 TRIM22 LRRC4 CDHR2 NOSIP MAF1 CXCL2 DEDD KPNA5 CDKN1C PDZRN3 NUDT5 USP1 SETDB1 KCMF1 EPHA1 GOLPH3L ANXA2 ZNF517 CBX1 GGPS1 LXN MRPL44 SYS1 MAP9 LIN52 SNTA1 A2M PHF5A PTP4A2 ERF ASH1L TOMM40 PHLDB1 TTR HAGHL HEPN1 PGS1 RCCD1 GPR171 ACSL4 MRC1 NECAB3 SPON1 UFC1 OPLAH ANKMY1 MRPS10 AKR1C1 SLC22A15 TIMD4 HS6ST1 AFG2B SLCO3A1 PRAM1 DNAH11 PTPRK ARSG DDX56 RNF220 SLC35H1 SORT1 TMBIM1 CLCN6 SMU1 EIF2S2 EP400 TUBGCP3 NAAA CLCC1 MED22 LILRB5 S100A16 ZNF217 SNX17 PIGT UTP15 LRRC61 ABCA5 LGSN BST1 BMI1 OXSR1 CNOT3 CST7 GRB10 PPP1R7 ATXN7L3 MAGI3 THEM4 MRPL14 SPC24 ITK DNAJC21 CALM2 INTS4 FIS1 MXRA5 MTA3 RFT1 XCL2 GIMAP4 PLD3 ZNF839 MANF CLGN AMZ2 FCGR2B FOXA2 HDDC3 H6PD KPNB1 TIRAP UBE3C BMP4 PSAP ORAI1 SIGLEC11 NTF3 SERINC5 ESRRG FOXO1 HSP90AA1 GABPB2 TFAP2A SLC16A1 BLTP2 EIF3K POLR2D MTSS1 ANP32A HAND2 APOL4 ADPRHL1 RUSC1 CPSF3 CDKN2C SPG21 HSPA14 FRMD3 FBP1 GGA1 OPN3 ST3GAL2 NBPF1 GANAB SSNA1 TMEM120B IRF8 ZNF639 SEMA3F PSPH POC1A ARID4B PPP2R5A PLD4 THAP4 MRPL45 LARP4 CCT6A PTGES3 ADI1 SF3A3 C1orf105 H2AC17 ARL15 GET3 POLR2B ACTG1 DCN WDR76 TSEN34 RNASEH1 SLC9D1 NRBP2 FNIP1 TEX2 ACBD5 GREB1 RCC1 C6orf141 CAMK4 KLHL21 B4GALT3 C1orf159 C14orf93 UHMK1 RPL30 YME1L1 SIGLEC7 TNRC18 THAP7 SIPA1L2 GM2A PSMB5 MOGAT2 FANCI DEMA1 POLR2J3 ACSL1 FAM162B VEGFA ECHS1 CYP3A43 SPINK1 SLC30A10 ALG14 AGRN ZNRD2 TRIL ACTR3 GATA4 CFL1 PDIA3 SLC22A1 SQSTM1 CELSR3 DRAP1 ADNP NOL9 COX19 PPP4R2 CERK DDX41 TAGLN2 CMIP FDFT1 NOP58 SLBP MCFD2 MRPL11 DNAAF8 MT1X SAMM50 CAMLG ORMDL2 CETP FOXRED2 MYBL2 TUBG1 ZMYM4 GSDMD SLC35B2 CHD6 FUBP3 SLC45A4 RFC1 KIF2C VPS45 IFRD2 VANGL1 DPP3 SCN8A DBP CHMP5 FECH MEF2A PPIA UBXN11 ATG4B SPCS3 IQCE SPTLC3 CCNL2 KANK4 TEX261 GTF3C1 CYP2C9 KRT10 SERAC1 GALNT2 NANP CAPN2 NGRN CACYBP FREM1 TAF5 ITGB1BP1 TMEM127 ASB6 ABLIM2 ACAD9 HMGXB3 MANSC1 MANBA SPATA18 SDC2 PELI3 MNS1 PARP16 MARS2 KMO GPC3 SFN TH HCN3 GIPC1 ADAMTS13 SLC29A1 ERGIC3 ZBTB39 CD58 MT1G SNX32 CLDN16 TMED9 GET4 CDC42SE1 RPS10 DEAF1 ZNF516 NXN CCDC97 C19orf47 TMEM45B MFAP4 CHCHD5 VPS72 ZNF70 SLC25A33 SLC67A1 RPS6KB1 SLC38A2 MRPL24 DUT TCL1A RASSF2 SH3BP4 PIH1D1 ERI3 DSCC1 NEURL2 SMYD5 BGN PCK1 MRPS18A ACAP3 ANKHD1 HGF UBC ATP1A1 SH2D1B TMEM120A SATB2 THBD GADD45G CLDN15 CEP72 BCL2L11 BBX ZDHHC5 COL4A1 C11orf68 ZNF143 GEMIN7 PTGR2 ALKBH6 VCF1 LETM1 BRME1 MAPT SNX3 CGN PLCB1 NHERF2 PARP10 UPK3A DENND5A SURF6 PIGW CNST LRP10 RAB11FIP4 PKMYT1 TPPP2 PSMA7 CUL4A FLOT1 ENKUR METTL9 PTGDR TCFL5 RFFL CYP1A2 NOS1AP TSSC4 CCDC149 PIP5K1A ITGB8 ZNF273 SLC35E4 GNB1L TMEM132A MYL12B LMNB2 TM2D3

Column: DataSheet_3.xlsx-Table_S3_2-Unnamed_1
Caption: progression, and 48 of them also were associated with survival ( Figure 4A and **Supplementary Table S3.1**)  Click here for additional data file
Genes (211): KCNJ10 PPP2R5A FAM180A ZNF7 TSEN34 ORMDL2 ANKRD27 RPA2 USP31 NPRL2 MTX1 LRRC4 MT1X PIGT STX10 GRHL2 PIGC DUOX1 MRPS14 MT1H TBX15 HEATR6 POLR2D SHARPIN MAF1 SPON1 MT2A LILRA4 C1QTNF1 DLG5 CDC20 TM2D3 TIMD4 BLTP2 SLC25A33 DENND5A RASSF1 PUS1 SLC35E4 PES1 VPS28 GATA4 TCF21 SLC12A8 CSNK1D PSEN2 ANP32A UBXN11 NHERF2 RCCD1 RPL30 RPUSD1 SLC26A1 RASL11B H2AC17 ZNF696 FDPS ACAP3 RAB4A SCAMP3 EXOC3 SOCS5 TRIL DUT CYTH2 FLOT1 SFN HSP90AA1 CXCL2 CYB5D2 CACYBP TPPP2 MRPL14 COL4A2 RFC1 PUSL1 SP5 DNAAF8 TAMALIN CELSR3 WIPI2 CXXC5 SMYD5 SATB2 MYO5C TNXB USP13 IGSF8 CASP8 PCK1 CCNL2 PARP10 SLC29A1 TSSC4 C6orf136 CCL15 EXOSC5 NTF3 CDKN2C SIGLEC11 SLC22A15 EIF6 CCDC40 ITK KRT10 CACNA1H EIF3K NDOR1 MNAT1 C1orf198 E2F6 LILRB2 CLDN15 HCN3 WDR20 ATP8B1 COMMD3 H3C6 SSNA1 CD151 UBE2J2 GET4 AGPAT1 ADCY10 C1orf105 RTN2 XKR6 SPC24 TCL1A RCC1 BDH2 PPP1R11 MAP9 S100A8 CHTF18 STK39 BST1 NRBP2 MKRN3 CYP2E1 ECHS1 ZSCAN21 SLC12A7 ULK1 REPIN1 BMI1 RAB11FIP4 EXOSC4 GRINA HAND2 TFAP2A CLCC1 AGT EP400 GALNT2 PTPRN2 FANCI CTBP2 CTU1 PLEC VPS72 IFRD2 HAGHL MXD3 SIGLEC7 C1orf159 CDKN3 OPLAH RUSC1 PNMA1 GTF2B SLC16A3 HDDC3 NECAB3 MTA3 COL4A1 KRT19 CYB561D2 LILRA2 PTP4A2 PLA2G12B MBLAC1 PIH1D1 SLC35B2 CABLES2 LILRB5 PSMG3 MTHFR PIP5K1A PRELID1 RAB24 LMNB2 UCK2 SPATA18 PRC1 THBD NXN ZNF775 SLC9D1 PRKCQ TBC1D16 SUN1 HGF CCDC97 CAPN2 BMP4 PLOD1 ENTREP3 ANKS3 IQCE TACSTD2

Column: DataSheet_3.xlsx-Table_S3_3-Table_S3_3_1_Comparison_of_methylation-based_expression-based_and_methylation-expression_combination-based_OS_prognostic_model
Caption: progression, and 48 of them also were associated with survival ( Figure 4A and **Supplementary Table S3.1**)  Click here for additional data file
Genes (9): LRRC4 CACYBP CDC20 SLC22A15 UCK2 ITK NHERF2 MTA3 HEATR6

Column: fonc-11-769390.nxml--Gene_name
Caption: other 15 genes were involved in other types of cancers ( Tables 2 , **3**)  Top differentially expressed intergenic enhancer-like DMR-DEGs and implicated cancersFAM99ACYP1A2TTRFGGFGBSPINK1ACSL4DUXAP10AC119751.4ARHGAP28SMILRTSSK5PSORT1AC108136.1TONSL
Genes (9): ARHGAP28 ACSL4 TONSL TTR SPINK1 CYP1A2 SORT1 FGG FGB

Column: DataSheet_4.xlsx-SurvivalAndTumorStageGene_N_9-Unnamed_2
Caption: Click here for additional data file
Genes (9): KIF15 CDC20 SLC16A3 CDKN2C BLTP2 HEATR6 SLC22A15 UCK2 NHERF2

Column: DataSheet_4.xlsx-PathwayHubGene_N_15-Unnamed_3
Caption: Click here for additional data file
Genes (15): LIG1 NCBP2 POLR2G TAF5 UBC RFC1 CDKN3 DLGAP5 CDC20 POLR2D COMT BUB1B POLR2B ADH1A KIF2C
